Paper: PMC12717210 (part 2 of 4)
Source: Rummagene, which extracts columns of genes from supplementary tables. Genes are given as human symbols even where the study used another organism, and not in the table's order.

Column: 41467_2025_66109_MOESM3_ESM.xlsx-Supplementary_Data_10-Unnamed_18
Genes (916): SFT2D2, DLGAP1, AUTS2, FTH1, PRRX2, OSBPL10, GABRA3, ANKRD30BL, TRPC5, ST6GALNAC3, SYT17, MORC3, RTN3, LIMCH1, GRIA4, FMN1, RIMS1, ADAMTSL1, STXBP5L, SPRY4, UACA, SCD5, IGSF11, EVL, PPP1R14C, ZNF292, YWHAB, RNASEK, FZD3, RNF130, NUAK1, ZNF804B, SLC44A5, ATP6V1A, SLC8A3, SON, CAP2, KIZ, PRKACB, MAP1B, FANCL, RHOT1, MSRA, CELF1, HMGCS1, TMEM196, ARHGAP32, SGCD, ACVR1C, SDK1, PLXDC2, ATP8B1, CACNA1C, GULP1, DACT1, ITM2B, NDFIP1, PCNT, GALNT13, SLC17A6, RPS27A, PRRC2C, NIN, GPM6B, BBS7, MAGI3, BACH2, SYT12, ZNF608, TOLLIP, TMSB10, PKNOX1, NRN1, TMEM268, SEMA3E, CXADR, FGF12, EXT1, NPDC1, GRIK3, ZNF831, ANO5, PTPRG, ST6GAL2, PTPN4, CABP1, DLG2, DOCK4, PAXBP1, STMN2, DAPK1, TAFA2, ADGRL3, SPATS2L, CCDC85B, SYNE1, NPTX2, NGEF, RAPH1, CRYBG3, CDH10, OAZ1, NTM, CPNE8, PDGFD, KIAA0825, CARD18, ATP5MC3, OSBPL3, RAD9A, CAMKK1, DNAJB2, PPARG, MACROD2, NDST3, ACSL3, RFX3, DMD, TWIST2, ZNF770, SUGP2, CPLX2, EIF1, KIAA1958, BTG3, TMTC1, MIDN, GNG2, NPTX1, GRM3, MAP2K6, MBNL1, MT-ATP6, CNKSR2, XYLT1, SYNGR1, VSNL1, RPS6KA2, FRMD4A, PDE4B, SLC1A2, SLC17A7, MFN1, SELENOH, TMSB4X, CSMD1, MCTP1, PDE7B, KCNK1, SNCA, LSAMP, TTC28, GAB1, PRKAR2B, ETV1, AGBL4, AIG1, BSCL2, ROBO1, THRB, MMP17, ITM2C, DPYD, SNAP25, PEBP1, SLIT3, BEX1, SLC4A4, PROS1, GABRG3, SLC37A1, TRMT9B, GRM7, EEF1A2, FGF13, ATP6V0C, DYNLL1, NETO2, C3orf70, MT-CYB, RALGPS2, PRDM2, SULF1, SEPTIN7, RTN4, KCNIP4, OLFM1, PBX1, GRM5, RYR3, NYAP2, ARC, ART3, BICD1, TMEFF2, GRIK2, NTRK2, SLIT2, ATP2B4, SLC39A11, ABLIM1, GARNL3, ARK2C, MT-CO2, NAV2, P2RX7, BRINP3, EDIL3, CREG2, FRMPD4, UNC5C, EXOC6B, OPCML, IGFBP4, PUM1, ATP5F1B, GRIN1, DLGAP2, NR4A3, TRAPPC9, GALNT9, RAB26, ZNF518A, TUBB3, CENPP, RHOT2, GPHN, ELAVL4, MT-ND5, DGKB, CNTN5, CLSTN3, ADGRB1, TMEM184B, ZNF516, DGKG, PHF3, ERC1, TCF4, ANK3, RAP1GAP2, SPOCK3, KIAA1328, KIAA0930, ZNF638, STXBP5, CEP290, CCN2, VDAC1, CREBRF, FMNL2, FNBP1L, NIM1K, SCAF4, CELF4, CSMD3, SLC7A14, CACNA2D1, CAMTA1, GABRB1, ARB2A, RNF144A, DGKZ, ASXL3, ABI2, KCNH1, ITSN1, IL1RAPL1, DOCK9, IMMP2L, MPPED1, ATP5MK, SRGAP3, PCSK1, CACNA1E, PLPPR5, MAP7, RGS4, THSD7A, POU6F2, ST6GAL1, ADAMTS19, DIP2A, PDXK, RTN1, VIPR1, STX1A, KCNJ6, PAM, DAAM1, TNRC6B, BACE2, USP25, USP11, ELAVL2, ADRA1A, CTNNA2, SNTG1, TUBA1B, ZFYVE21, NEFL, TTC9B, CCDC171, CCDC144A, RBMS3, HS3ST4, SORBS2, SLC25A3, TUBA4A, DYNC1H1, CDC42, ANKRD36C, BASP1, LEKR1, BTBD9, SAMD3, GALNT18, CD47, LRFN5, LRRN1, DYNLL2, RYK, MAGI2, TMEM108, HLCS, PLPPR4, ERC2, RBPJ, RPH3A, CCBE1, ITPR2, SELENOW, NLGN4Y, RNF152, KCNH7, ANK2, OCIAD1, SCG5, KCNF1, IQSEC3, S100PBP, MT-ND3, MLIP, SLC5A8, NREP, ZNF804A, MALT1, JCAD, SGK3, ANTKMT, PCDH11X, APBA2, PTPRO, OLFM3, PRKCG, CDIN1, INPP4B, KHDRBS2, UNC79, MAN1A1, UBE2B, EGR4, YWHAH, LINGO2, CSGALNACT1, ANKRD36, TSC22D1, ASTN2, MED12L, SCN8A, NKTR, MEIS2, BMPR1B, IGSF8, RASGRF1, CPNE9, SNX31, ST6GALNAC5, FRY, LCORL, ANKS1B, BDP1, ST8SIA5, NALF1, ZNF385D, HLF, ARL17B, SPRED1, PLD3, PDZRN3, PDE10A, MICAL2, DNAJB5, SLC5A3, KMT2C, TTLL7, CACNA2D3, EFCAB6, CAMK2A, COL24A1, ZFAND5, PFKL, THRA, ACTG1, CADM2, SLC4A10, TTC3, EPB41L2, TRPM2, TYW1B, GPM6A, NPTXR, TMEM38A, GFRA2, DTNB, COXFA4, PDE1A, NDUFS2, KCTD16, YWHAG, NPTN, ARHGEF7, TRPM3, PTPRK, PPFIA2, SYNJ2, SORCS1, TAMALIN, MTUS2, BBLN, GABRA1, FOS, PRKCB, GSK3B, DTWD1, LRP1B, GPC6, SIDT1, CNTNAP5, NR3C1, COL11A1, CLASP1, ELL2, GNAS, CKB, GLRB, HINT1, BEX4, ATP6V0B, SYNJ1, SARAF, FGF1, CCK, RIT2, PEX5L, SERPINE2, FGF14, SEC24D, DDX5, ATP2B2, PHACTR1, UCHL1, GALNTL6, KIF5C, VAMP2, CNTN3, IL1RAPL2, THY1, RALYL, TRIB2, HS3ST5, SLAIN1, GAPDH, KCNIP2, ESR1, NRSN1, PPP2R2B, MLLT3, KIF13A, AP2M1, TUBA1A, KSR2, CAMSAP2, RBFOX1, MAP3K5, NCDN, GALNT11, GALNT17, EPHB6, PDE4D, CLIC6, MBD5, BTBD3, DHRSX, BCL11A, ZNRF1, TMEM232, SV2B, TSHZ3, SSBP3, LRRTM4, PRR16, MYO16, SASH1, B3GALT2, CEP126, MDH1, GHR, WWOX, NRG3, DAB1, FHIT, CPLX1, GRB14, PGP, PRKAG2, MAPK1, DACH1, SATB2, THSD4, N4BP2, MT-ND1, KLHL32, JPH1, NRIP1, ADAMTS3, CFL1, UQCRH, CALM2, GRIA1, PTPN13, SOX5, FEZ1, CANX, TFDP2, ATP2A2, CADPS2, UBC, ARID1B, CDH20, ASIC2, ARHGAP20, FAM131A, GRM1, IQCJ-SCHIP1, DYNC2H1, RCAN1, DIAPH2, PDZD2, HRH1, SNED1, TMEM160, IGSF21, UPP2, SPRED2, TRERF1, PLXNA4, IGFBP5, ASAP1, SPATA2L, GABRD, CDH12, HIVEP2, CHSY3, RGS7, CDK5R1, GUCY1A2, MT-ND2, PRKD1, NECTIN1, ABI1, FHL2, ADGRL2, TMEM158, NOTCH2, PIAS1, DNAH14, FER, CNTN1, PRKG1, PHACTR2, DUSP6, PTPRN, KITLG, LINGO1, USP9Y, SSBP4, ZFPM2, NCOA1, PEG10, MAGI1, PCGF5, RORB, CCNI, NFIA, LRP8, ANKRD36B, SEZ6L, HECTD2, PPP3CB, SEMA3C, BNIP3, ADAM11, TRAF3, TENM3, ZMAT1, HES4, CRH, RPL41, CADM1, SLIT1, KCNIP3, SLC16A7, BAALC, HSPH1, DSCAM, C1QTNF4, CUX2, ATP5F1D, RANBP17, TNRC6A, ADGRB3, GRID2, TENM2, PLCH2, HSPA8, TAGLN3, CERS6, PTGDS, EYS, RIF1, CNTN4, ACTR2, ZFYVE28, C8orf34, SLC29A4, COL27A1, PRKAA2, FAM153A, ADGRB2, JAK2, KCNMB2, ZMYND11, ATP8A1, MEF2C, STXBP1, SLC16A10, HS6ST3, FRMD5, SYNPO2, EPHA6, MT-ND4L, GPR158, PHLDB2, UTY, PNISR, RGS6, SAMD4A, SLC75A1, FAT3, NR4A1, KCNJ3, FRAS1, FAT4, SORCS3, UST, KCNB1, DRC2, PPP4R4, SMARCA2, ADRA1B, SLC8A1, FBXW7, RNF115, ADARB1, HTR1E, TBC1D5, MIPOL1, HERC1, TUBB2A, LMO4, HRH2, WSB2, ADAMTS7, PDE8B, TOP6BL, ATP1B1, TUT4, UBN2, CHRM3, TRPC4, PAK1, MBNL2, RARB, PID1, CALM3, KIF5A, SYT4, TIAM1, GRIA2, NLGN1, YPEL1, KLHL4, PCDH9, STXBP6, PLPPR1, PLP1, NCAM2, HPCAL1, CBLN2, KIF1B, ASPHD1, TRIM9, KCNMB4, TMEM50B, NNAT, CPE, PCDH19, CALN1, RPS6KC1, CACNB2, PABPN1, CHN1, GABBR2, TAFA1, HCRTR1, TRHDE, DGKI, CNTNAP2, MDGA2, PPFIBP1, MAPK8, PRKCI, RAP1GAP, AFF3, CLK4, NECTIN3, MT-ND4, HSPA13, GPC5, FMN2, SYCE1, DYRK1A, ZFAND3, CBARP, USP46, FUT9, GNAL, SUMO3, SPTBN4, RAB15, PCP4, BEX2, CAMK2G, RHEB, LMO7, UBE2G2, APP, SMURF1, VGF, TCERG1L, KIRREL3, PHYHIP, SORL1, SHISA9, RPS6KA5, DENND2A, RASGRF2, NPAS2, KIF3A, ADAMTS16, OTOGL, NAV3, RXFP1, HIP1, ATP6V0D1, TMEM117, ST8SIA3, CCSER1, PKP4, RAPGEF2, CDH18, COL16A1, ST3GAL3, SMYD3, SYP, PCDH8, BRK1, FNIP2, GAREM1, LRRC7, SLC2A13, CTNNA3, SPDYE2, SYN3, SAMD12, ZBTB18, FOXP2, EGR1, JMJD1C, NRG1, CCDC3, TTYH1, RNF150, RAB11A, PCDH7, NR3C2, LPCAT4, MAN2A1, PLEKHA5, DLC1, TMEM205, FSTL4, PFKFB3, SRSF5, HECW2, SLC4A5, NRGN, ENOX1, MOB3B, FBXO9, GABRA4, SERPINI1, MEIS3, TMEM65, MAP1LC3A, ZEB1, CDH9, INF2, GLRA3, RABGAP1L, TMEM59L, KIF21A, SUPT3H, NWD2, HMGN1, PDIA6, TRPC6, SRCIN1, GUK1, DLG1, FAM163A, CDH13, SKP1, LIPC, TMTC2, PLCL2, NDUFB8, ATL1, ULK3, DIPK2A, TBCK, PRELID2, PEA15, ATP1A1, DIRAS2, SEZ6L2, TSPYL4, RASGRP1, ITGAV, PCMT1, CACNA1A, HOOK1, AFF2, R3HDM1, BRWD1, SORT1, RPS6KL1, TEAD1, TASP1, STXBP4, DPP6, ETV5, GAP43, SET, BEX3, TMEM178B, TSPYL1, SLC22A10, EIF4A2, TMEM132D, HSP90AB1, ADK, MNAT1, MT-CO3, KCND2, CDH8, KCTD8, SLC22A17, CREB5, ARHGDIG, SLITRK4, LAMP5, SLC24A2, ARID5B, ZBTB16, SIPA1L1, EML5, HOMER1, RBMS1, CCDC85A, SMIM43, AP1S1, SSBP2, GPR135, EML1, UNC5D, PTPRS, RASL10A, KCNQ5, SULT4A1, CLSTN2, DNM1, ARPP19, NRXN1, NOL4

Column: 41467_2025_66109_MOESM3_ESM.xlsx-Supplementary_Data_10-Unnamed_27
Genes (856): FARP1, PKP2, HTR2C, MAK, AKT3, SNAP91, EPS8, PFKL, DDX5, CDH6, UBR5, RFX7, OCIAD1, MICU1, ARGLU1, LRFN2, PRDM1, SAT2, CPE, ANKRD12, ZSWIM6, CCDC88A, PCDH11Y, MAPK1, PABPN1, PKNOX1, ATP1B2, LRRFIP1, NAP1L3, SATB1, MT-ND1, COXFA4, CCDC85A, CAMK4, GALNTL6, BRINP3, SYNJ1, CDK14, GALNT17, SPRED2, PRDX2, PTPRN, TENM2, GAD1, DOCK11, RTN4, HLCS, VGF, ATP5F1D, EPHA7, DLG2, AFDN, CDH10, ETV6, STMN1, TRPS1, GABRB2, SNAP25, CNTNAP4, TENM4, SPCS2, LCORL, GRM3, SHPRH, CHST11, TUBB3, HOMER3, MT-ND5, RPS6KA2, MAP3K13, SST, TENM1, ZFAND5, RAD21, HDAC4, IGSF11, ATP6V0E2, CKMT2, NRGN, DYRK1A, PHF3, PEBP1, C8orf34, NMU, PREX2, ATP2B2, SLC25A3, MACROD2, LINGO2, GAS7, PPP2R1A, KCNC1, TMEM65, WDR82, PAM, NELL1, CAMK1D, RUBCN, COX6A1, VRK2, APP, PEG3, TSPYL1, MRPS6, ADCY8, VSNL1, PDZD2, ENC1, FAM89A, GDA, PAWR, NFIB, SARAF, CALY, RSRP1, TUBB2A, ATXN1, HTR1E, GOLGA8B, PRNP, PAN3, GNAI1, NTM, KCTD8, TUBA1A, BEX2, SCN1B, TMCC3, TRIM67, NRIP1, APBA2, GRIA1, FAT4, ARPP21, MT-CO2, LRCH2, LRRTM4, BEND6, SPARCL1, MAP4K3, CIRBP, PLCH1, IQSEC1, ABLIM2, LRRC7, NSD3, TSHZ1, TMSB4X, LRP8, BRINP2, MCTP1, TMEM50B, DAB1, CHRD, CDH9, BRWD1, TASP1, PDE8B, MIPOL1, CANX, BAZ2B, USP16, YWHAH, TNKS, UST, MORF4L2, IL1RAPL2, CRHBP, SULF1, ATRX, DIAPH2, SLC41A2, ADARB2, JUND, LHFPL3, OSBPL3, BICDL1, HS3ST5, TBCK, LRRC4C, HSPA8, RAB3C, SRSF2, RPL41, GRM7, SYT14, ARHGAP21, SYNE1, SFMBT2, FAIM2, CCDC57, DNAJB2, KIAA1958, GIT2, SOX6, BICC1, CHL1, JAZF1, SFXN5, DYNC2H1, NELL2, CFAP46, AKAP11, CACNA1B, TTC28, GALNT2, SAMD5, WLS, KALRN, PLPPR1, KCNIP4, ZNF483, CACNA2D3, MYRIP, NFIA, SLC9A6, SLC35F4, ARHGAP28, EGFR, GLCCI1, CLVS1, CADM1, ZBTB16, VPS13B, SERPINI1, SNED1, TPST2, DSCAM, MAPRE2, KIAA1217, ANK3, CHRM3, ELAVL2, ARHGAP5, PPFIBP1, NEDD4L, FUT9, PDE5A, ARMCX3, PRR16, CXADR, TRAK1, CNTN5, ASTN2, C1QTNF4, MAP3K5, HELZ, TAOK1, IQCJ-SCHIP1, GNB5, RBFOX1, UTRN, KCNT2, SELENOW, TCF4, CDC42BPA, LTN1, PRKACB, CAMK2N2, DPP10, NEXMIF, ETS1, PREPL, BEX3, GOT1, ANKRD6, L3MBTL4, FAT3, EIF4A2, DENND2B, TUBA1B, FAM117B, GRID2, MAP1LC3A, ZNF148, NCOA1, ZNF385B, ATP5MJ, CSMD3, CDH2, ADGRB1, ZNG1E, SMARCA2, PLCB4, GABRA4, SHROOM3, CYRIB, INPP4B, PRICKLE1, RAB11A, RGS6, PLD3, NLK, BEX1, LDLRAD4, RASGRF2, CACNB2, SORCS3, NR3C2, RAPH1, PTPRO, JARID2, MFN1, SYN3, ZBTB20, PCM1, MMP16, FAM184B, NICOL1, NKTR, BEX4, SAMD4A, CAPZB, JAM2, FRMD4A, TMTC2, POU2F1, CDC14B, FANCL, GRIN2B, MT-CO3, ATP5MC3, SEZ6L, FAM135B, FRAS1, INSYN2B, FREM1, TTC14, FAM20A, EGR1, NLGN1, PRKAR2B, SUN1, CCND2, SPOCK3, SLC4A8, GPX4, OSBPL8, JAKMIP2, PAK3, COL25A1, MT-CYB, RTN1, SCN3A, KCTD12, ST3GAL1, RGS4, THRA, ANKRD55, TANC1, TXNDC16, ANKRD33B, ESRRG, CNTNAP3, SEZ6L2, TTC3, SEMA6D, OLFM3, DOCK4, YWHAG, PITPNC1, SPRY4, ATP1B3, CCSER1, ATP6V1F, EIF1, DNM1, RGS7, EVL, GNG2, DENND4A, CDKAL1, EPHB6, PRKG1, KCNH7, SCN1A, PROM1, BPTF, APBB2, STXBP6, MARCKSL1, ZEB2, CACNA1E, REPS2, KCNJ6, COX4I1, PALM2AKAP2, ANKRD36C, FRY, DOCK10, SYNPR, SHC3, MYT1L, HNRNPDL, GPR137C, ITPR1, GRM8, GAP43, ANKRD26, ROBO2, DOK6, SRSF5, TNRC6A, GRIK3, SLC25A16, TCHP, GOLGA4, CORT, MAN1A1, RSPO2, ENTREP2, NCAM2, CDH12, VDAC1, OPHN1, ACTR2, ATP6V0B, NPTXR, RNASET2, USP47, PCDH9, SPDYE2, SAT1, NFIX, PTPN4, NIN, MBOAT2, CHCHD2, ST6GAL1, TTLL11, NDUFC2, CDK5R1, ATP1B1, SGCZ, TMTC1, EPHA3, GRIA4, ITM2C, ADRA1A, SH3GL3, MBD5, ARHGAP20, ADCY1, NPDC1, FAM169A, MGST3, MT-ND4L, SUGP2, FRYL, DGKB, GALNT18, SBF2, OPRD1, TMSB10, ZNF518A, PUM1, KIAA0408, CADM2, ZNF124, ADAMTS17, LHX6, ERBB4, ZNF638, ATP5IF1, COX5B, GUK1, SCAF4, COBL, GNAS, NR4A3, NKAIN3, CCNI, CUX2, CALB1, TRAPPC9, MAPK8, CTNNA3, SLC35F1, GABRB1, HLF, RPS6KA5, GALNT11, OSBP2, FAM153A, CEP170, NDUFS2, CAMK2G, SPATS2L, TLE4, GALNT13, CRB1, ETV5, SLC2A13, ROBO1, CSRNP3, ABAT, MBNL1, CLMP, ATP1A3, PLAGL1, ZNF292, SLC22A17, SCG2, HCN1, SRCIN1, PROS1, DMXL1, PHF20L1, SLC8A3, GRIK1, IMMP2L, EVA1C, MICOS10, GABARAPL2, GPC6, RERE, MTX2, OTOF, MT-ND3, BSCL2, GGT7, SCN2A, MLLT3, TIMP2, ASXL3, CMTM8, NOS1, RBMS1, GRIA2, ASPHD1, ST6GALNAC5, FLRT2, ANTXR1, ADGRG6, GRIA3, FOS, XKR4, ZMAT1, ITSN1, ADGRG7, PAXBP1, LUC7L2, CLEC16A, KANSL1, SYN2, KLHL29, CYCS, HES4, PURA, CCDC85B, CLIP3, SON, TLN2, CMSS1, KMT2E, FTO, FGF1, FSTL5, FBXL7, SCAPER, CRLF3, CXXC4, CNTNAP3B, FOXO3, MAGI3, CXCL14, PTPRE, ASPH, BBS9, CAP2, CRTAC1, CHSY3, GAPDH, AOPEP, EYS, PRRC2C, SLC60A2, MYO5B, PDCD7, GABRD, VAV3, CREBRF, ATP5F1E, CHKB, NDUFA13, OGDH, PVALB, REV3L, CENPP, ATP5MK, GRIN1, NRXN2, ZNF385D, PNOC, TIAM1, PRELID2, TSHZ3, PLXNA2, PDZRN3, RAPGEF5, CNR1, DPP6, ZNF462, SSBP2, PNPLA7, PPP3CA, ARL17B, WWP1, GABPA, MTUS2, ABHD2, PID1, SASH1, TCF12, STMN2, ITGA9, PGM2L1, NEBL, SPRED1, PENK, NYAP2, MPPED2, GRIK2, PIP5K1B, CNTN1, PCDH7, MT-ND2, N4BP2, SH3PXD2A, TMEM59L, KIT, CAMK2N1, SOX5, DYNC1I1, CDK6, SGSM3, RNASEK, OSBPL10, FGF14, PDXK, MDH1, THSD7B, ATP5F1B, COX7A2, BCL11B, DAAM1, KCNQ5, SLC35F3, GNG4, CERS6, NUCKS1, GUCY1A2, SIDT1, DST, SAMD12, EFNA5, MORC3, CPLX1, TSPYL4, ANKS1A, SCG5, AKAP6, NTN4, RAPGEF2, QTRT1, ZEB1, EPHX4, NAALADL2, RNF150, NETO2, ST8SIA1, FLT3, UNC13C, WASF1, HERC4, CSMD1, PHIP, DIPK2A, NAV1, PRKD1, PRMT2, MPPED1, CBLN4, CAMSAP2, PTBP3, SEMA3C, KCNC2, TASOR2, METAP1D, UPP2, CKB, PTPN9, MAPK4, FTH1, ANKRD36, ADK, PPARGC1A, STX1A, NLGN4X, PDE10A, AAK1, VDAC3, SLC5A3, NDUFB8, PPP6R2, MT-CO1, TNRC6B, FER, PDE1A, RCN2, OPCML, HS3ST1, QTMAN, FTL, GRIN2A, TAC1, KLHL5, THY1, KCNJ5, FRMD4B, OAZ1, DLGAP2, CCDC171, ITPR2, ZMYND11, TBC1D5, CYTH3, NRXN3, USP11, NRG3, RAB3B, PTCHD4, TENM3, MYL6, HIBCH, EML6, IL6ST, DOCK9, ATL1, ENOX1, DNM3, OGT, SAXO2, MT-ND4, KCNS3, PBX1, LAMA3, PAPOLA, GAS2, ATRNL1, CDC42, PDE7A, LUZP2, CLASP2, RABGAP1L, MAP7, SCN3B, SUMO3, CCNH, AUTS2, TSHZ2, DNAH14, LENG8, LSAMP, ALK, WSB1, XYLT1, COL19A1, MT-ATP6, IFNAR1, SLITRK4, TMEM132C, MPC1, KCNJ3, ARL6IP5, CEP290, PDZRN4, NDUFB2, CRYZL1, TRHDE, PTPRS, ARHGEF12, PHACTR2, ATP5MC1, NALF1, AHR, STXBP5L, FNIP1, USP25, RNF152, LRRC3B, NDFIP1, ANKRD36B, PCDH15, HGSNAT, CNKSR2, CYRIA, RGS12, NLGN4Y, USP34, UCHL1, UBC, PCSK2, PROX1, RORA, LPCAT4, ATP6V0C, NAV3, HSPA13, CRH, PPM1L, PLP1, NXPH1, KIF26B, NRG1, PCLO, PLEKHA5, UQCRH, DLC1, EHBP1, CRACDL, GALNT8, MICAL2, RNF157, B3GLCT, EXT1, HUNK, ARB2A, CMC2, HPCAL4, PHTF1, CPLX2, SNCA, PNISR, SPATA6L, RERG, FIGN, SCAMP5, HINT1, DIP2B, LRATD1, SYP, THSD7A, ANKS1B, PLCB1, CALM2, NRXN1, CALB2, APLP2, TMEM232, SLC24A2, BACH1, NCAM1, CDON, CDH7, SLAIN1

Column: 41467_2025_66109_MOESM3_ESM.xlsx-Supplementary_Data_11-Unnamed_13
Genes (1073): SPIB, GPA33, SDC4, ADAMTS5, B4GALNT4, HBB, HOXB3, GFPT2, SLC7A8, HCAR2, HDGFL3, TPST1, COL5A1, RNF10, SIGLEC10, PCSK1N, IL40, KIR2DL1, BATF2, SHARPIN, AJAP1, PLCL1, PRKAR2B, STX1B, ADIPOR1, FCER2, EVI2A, PITPNM3, BEND2, CCNE2, ALPK3, RSPH14, CFAP410, MIMS2, CDC45, RBX1, GATA2, DAPK2, CKS2, GCNA, ADAM23, NHERF2, DSEL, GPC2, LAMB2, BCL11A, CBR3, TBX21, GNAO1, EGF, FOLR2, SOX6, INHBB, DNASE1L2, NCS1, LAG3, BCAM, GSDME, U2AF1, COL17A1, ZNF860, WNT5B, TPGS2, PCDH9, CLIC2, RHAG, ZC3H12B, SMIM5, SERPINE2, SPACA9, SLC19A1, SYNPO, SLC4A1, FCRL5, DPPA4, PAGE2B, LYL1, PEG10, SMIM1, OBSCN, CACNG8, UBB, NDUFV3, SYNGR3, CD19, ABLIM1, RBPMS2, KCNH8, PF4, AGAP1, TEAD2, CLEC4D, IFIT1, NUGGC, TNFRSF17, GYPB, ANK1, MS4A1, SPATC1, C17orf107, MEOX1, CLEC17A, CCR7, TPX2, ESCO2, BATF3, PAPSS2, IFI6, BCL2L1, DLGAP5, NOG, PLAAT3, ANKK1, GPR84, PHLDA3, ITSN1, MMRN1, H3-7, LINGO2, PIP5KL1, DNAJC28, PTGES, LGSN, MYLK, EPS8, KRT72, STRADB, AK5, IFITM1, GRM2, ASCC2, MCOLN1, GP6, AHSP, CTSG, ERG, PTTG1IP, ATG9B, C21orf58, NGFR, ERFL, RHOC, ZNF300, CDCP1, HCAR3, CRISP3, CCT8, OPLAH, SPTB, CNN3, PDXK, ESPN, RIPOR3, C4orf50, ACHE, NPTX1, CEP55, IFNAR2, PLOD2, ITPRIPL1, TBC1D8B, G0S2, ADRB1, HRK, REG4, CD72, MYL4, ABCA13, ATP7B, UBE2C, NAIP, ARHGEF12, OSBP2, MAK, GLB1L2, CHPT1, TNS1, PSMG1, PROC, PPP2R2B, N4BP3, C9orf78, AVIL, RBM38, MOXD1, CRIP3, GZMA, MNMIP1, RPL36A, ANXA3, LARGE1, MS4A4A, ATP5F1E, MFSD2B, POLR2K, CERCAM, AFF3, ZNF608, GLDC, MT2A, LTBP1, UCN, LZTS3, SPX, EVA1C, MYO7B, PRSS23, SH3TC2, DOK7, MARCHF2, TFR2, TM4SF19, PDE7B, CEACAM8, PDCD10, KCNJ15, DHCR24, OR2W3, PFDN5, ANKRD13B, CLDN5, KIF4A, FCER1G, KANK2, AVPR1A, BTG3, DCHS1, TESC, GP1BA, AK1, HMBS, RPS7, TRPM2, CABP5, MYO6, SPDYC, PCDH12, TMEM198, SLC6A4, EPPK1, PRSS57, KLHL29, COBLL1, GNLY, LAMA5, KRT73, ANKRD55, RAB20, BLK, LEF1, ICAM4, CDH2, ST3GAL4, MC1R, NT5M, CD1E, LOXL1, CDCA5, ITGAD, CCL5, GUK1, SASH1, GUCY1B1, COL19A1, RNF212, EPHX4, TRIM71, CUBN, MMP8, IL27, TFPI, AOC3, SCN1B, MYL9, ECRG4, PRR5, PRTFDC1, PPL, MLC1, ALAS2, HBG1, NKG7, PARM1, BBOF1, HES1, NFIX, EPHA1, DNAJC6, CACNA1D, C21orf91, RRM2, CD274, CCRL2, MSC, PTPRK, IL10RB, GARIN1A, TSPEAR, CA1, C2, TLR3, IFNAR1, CMTM5, LTBP2, NBEA, NRXN2, STON2, CDC34, GZMH, JAG2, GRINA, C14orf132, STRIP2, MMP1, DIRAS1, SMPD3, PLVAP, CYP4F22, PBX1, OLR1, BNIP3L, TMEM158, IFIT1B, CC2D2B, TMIGD3, MSR1, CTTN, SLC16A10, RPS3A, DYRK3, ENTPD2, BLVRB, RWDD2B, SLC27A2, PTPRF, SLC22A1, ZNF135, PTPN13, AOC2, DUSP13B, ARHGEF37, TRPM6, DRC2, CAV1, GATA1, SELENBP1, BLNK, SLAMF8, PMEPA1, CDC20, TMPRSS9, CDC25A, OSM, CST7, GPR153, TRIM10, SUSD4, ACOT7, TNFRSF18, COL6A2, C12orf75, TOGARAM2, PF4V1, RGL1, FRMD3, H2BC5, C20orf204, UTS2, GNA11, FAXDC2, CRYBG2, GJB6, TUBB2A, DMTN, ASCL2, RGPD2, CISD2, LRRN3, CA8, UGT8, NCAM1, CEACAM6, SLC7A5, HTR6, BAG1, TMC5, CACHD1, PCLAF, DNAH6, PTPRN2, SPTA1, SUCNR1, MXRA7, RSAD2, UBXN6, MT1E, KIFC1, VEPH1, MARCO, TMPRSS3, SERPINE1, TDRP, TTC24, ANKRD9, CCND1, PLEK2, FCMR, ABI3, IL33R, KIF19, TSPAN9, KIR2DL3, FCRL1, PTPRN, CBR1, FAM153A, MKI67, TTC23, ADAM28, RPL34, ISG15, E2F2, LGALS1, EPHB6, S100B, ECHDC3, APOBEC3G, GYPC, SMOX, SEMA3B, HOXC4, HJURP, SLC1A7, RCAN1, TSPO2, RTN2, CD79B, GET1, IFI27, OPTN, TCL1A, RTP5, GPX1, SACK1H, AIM2, CYYR1, MRPL39, TNNT3, PFDN4, LRRN2, MRC2, SHROOM1, ERBB2, ADM5, CAMK1D, LMO7, IL24, SLC25A37, HLA-DOA, PDE5A, TMEM40, CR1L, E2F5, GPR146, ITGA2B, PRR5L, TMEM63C, RPS15A, DIP2A, TPRG1, OLFM1, AKAP12, C1QC, CTSE, SGIP1, CD52, NRN1, LRRC75B, ELOVL6, TOP2A, DCAF12, SLC26A8, IFITM3, PAX5, GPRC5D, NRG1, SLC22A17, FECH, VWA7, SDK2, PRMT2, PLEKHB1, PLEKHN1, TMEM86B, CD177, PNMA3, SEC14L5, OVGP1, ACACB, HLCS, KIR2DS4, XCL2, ATF3, TRPM4, ITGB5, SPATS2L, TMEM255A, NCAPG, TMOD1, COCH, IL5RA, HBA1, TNFRSF13C, GNG11, VSIG2, VWCE, LOXHD1, EXOC3L1, SOAT2, MAP3K15, PPBP, TUBB1, PDCD1, SLC16A14, NIBAN3, LGR4, MKRN1, AMH, HOPX, LRP5, CDCA2, FHL2, CLEC10A, IFI44, NPAS2, POFUT2, GNG7, PTCH2, IL10, SCN9A, CDC42BPA, BSG, EPB41L4A, PLAAT5, AASS, EID3, XK, CD160, USP16, CORO2B, H2BC6, KLC3, C1QA, LAIR2, LRRC3, UQCR11, GFI1, TIMM8B, PTTG1, PLSCR1, APOBEC3H, CROCC2, KCNAB3, C3AR1, C1orf116, SAPCD2, CKAP2L, ZNF711, BEND7, SON, SH3RF3, MCEMP1, SLC38A11, HAGH, EMP1, P2RY12, FKBP1B, HMGN5, BEND5, UBXN10, TRIM9, RGS9, PRSS16, TPM1, LAMC1, CAND2, MCF2L2, RILP, CCNA1, ABCB4, KLHL33, ADRA2A, RASGEF1A, BIRC5, SFRP2, ATP5PO, IFI44L, ZNF683, ZNF662, HDX, H2BC18, LSS, SELENOK, RAB3IL1, PIGP, TRNP1, WDR97, GART, ST6GALNAC1, FCRLA, CX3CR1, GLRX5, CMKLR1, CAMP, EBF1, OTX1, NIPSNAP3B, NUAK1, DIPK1B, HBQ1, CXCR5, ADAMTS17, ARHGEF28, H2BC7, AQP10, PTPRM, CMPK2, MS4A3, ITGB8, ITGB2, EPN2, MX2, VENTX, ICAM5, SLC6A9, CLDND2, CSTB, LARGE2, LGALS3, CDCA7L, CHAF1B, AQP1, DACH1, H2AC18, BCL7A, XKRX, LRFN2, AKAP19, GZMB, COL4A3, OTOF, TMEM252, ITLN1, MED12L, AXIN2, BMERB1, HLA-DOB, VSIG4, KLHL32, OLFML2B, TLE2, MIS18A, SDC2, DDO, PFKL, TK1, RIOK3, RAC3, RPS6KL1, CENPE, CXCL9, DOCK3, KCNH3, RAB13, ALOX12, PRAG1, TTC9, FBLN2, MYEOV, GARRE1, ODAD4, P2RX5, LTF, RIPK4, MAMDC4, HBA2, SIGLEC8, GLI1, FHIT, TSPAN5, GHRL, GDF7, YBX3, PLPP5, HMGN1, IFNG, IFI27L2, TTC28, GPR162, TMEM92, TCN1, SYTL4, PTK7, DOCK4, RETN, PGM5, AGPAT3, TRABD2A, EGLN3, SIGLEC1, LRP6, FUNDC2, SCN3A, S100A8, CPT1B, MFSD6L, C4BPA, MYOF, IFNGR2, STEAP3, OSBPL10, TTC16, CR2, F2RL3, RAP1GAP, KIF18B, ANLN, SNCA, HBD, INSC, C1QB, GFRA2, CHIT1, FCRL6, FAM177B, C8G, YPEL4, DMKN, SLC14A1, ETV7, CBX2, DNAH10, NTRK1, FKBP8, COXFA4, NRCAM, MAN1C1, MRPL13, USP18, CD79A, CELSR3, CPNE7, EDAR, LY6E, CFAP298, DDR1, ADGRG1, FCGBP, MELK, B3GAT1, EVC2, SLC6A12, CALHM6, KRT8, GPER1, MAFB, HMMR, SMIM24, TTK, MUC1, RNASE3, H2AC8, MARCKS, GMPR, MOCS1, IGF2BP3, ITGA6, OXTR, VLDLR, PDZD2, CIT, NEIL1, CD200, KNDC1, SLC25A39, SHISA8, SLFN14, EVC, LANCL3, POLN, SLX9, M1AP, CD248, ACOT4, CDHR3, SDSL, AJM1, C1orf21, SOD1, MRPS6, KIF11, F2R, DCAF4L1, ABLIM3, TNIP3, RPL31, MDK, BPI, ALDH8A1, IGF2BP2, CHST8, SOCS3, PCNT, MX1, GSDMA, ICAM1, AMY2B, LTB4R, ADTRP, CRIP2, SAMSN1, GP9, PCYT1B, USP25, SLIT1, TSPAN13, ELANE, CARMIL3, SLC6A8, CNKSR2, ASIC1, BFSP1, DENND2B, KLHL14, RHBDL1, GSPT1, MPP2, SERF2, CFAP161, DPM2, ETS2, SERPINB10, TRIM58, TYMS, EML6, ADORA2B, DAAM2, TMA7, HEMGN, GIPC3, CLEC4F, TIAM2, VIT, VCF1, SHB, ASPM, CXCL8, ID3, BAIAP3, POU2AF1, STOM, MMP11, AMN, WASF3, CALD1, ALOX15, COMMD6, ATP5PF, ADAMTS1, MCM3AP, EFHD1, TAL1, SCARF1, SUMO3, CMBL, HP, CRYZL1, COLGALT2, TENT5C, GPRASP1, P3H3, LYPD2, COPZ2, RAB30, TRAPPC3L, E2F8, HBG2, SIAH2, TLR10, SWAP70, EGFL7, GP5, FZD5, CMTM2, IL17RE, ESAM, DACT1, THEM5, TACSTD2, PROK2, SEZ6L, DNM3, TOX2, RNF208, CDK1, HEATR9, WLS, RALGPS2, C19orf33, ULBP3, DUSP5, PRRT1, CXCL10, ALPK2, TMEM121, DEPDC1B, RAB6B, CNR1, PAK6, DEFA4, EDN1, ACVRL1, CYSTM1, RAB11FIP5, FCRL2, VIL1, NFE2, JCHAIN, PRSS33, GPRC5B, BATF, ABCA1, PPM1H, FRMD4A, KLHDC8A, MFAP3L, CXCL1, SLC45A3, DCBLD2, BMP2, SLC1A5, GPAT2, GGT1, VPS26C, KRT1, SIGLEC5, DPCD, DENND2C, RAB27B, FBXO7, GNAI1, TROAP, TRPC6, HSPA13, PDGFRB, COL4A4, DBNDD1, CA6, BACH2, ABCG2, PDZK1IP1, TGM2, TNFSF15, SLC28A3, BANK1, DZIP1L, FGFBP2, CIMAP2, SPATC1L, FCER1A, CNTNAP2, IMPG2, RGL3, TLCD4, GFUS, KLF1, CDKN2C, TRAPPC10, SH3BGRL2, TMCC2, PDGFA, RPL41, STARD8, PDCD1LG2, NCAPH, CRAT, ISL2, VPREB3, CALHM5, DOC2B, FBXO9, HBM, LY6G6F, RNF11, ADGRG3, SEC14L4, BCL2A1, DOCK6, TMIE, RHCE, AEBP1, CCNB2, NPDC1, IRF7, KCNK5, FOXJ1, DSP, KCNG1, LIPH, RHOU, CD22, PI3, EPB42, BPGM, KIAA1671, LYNX1, NXN, H1-2, PLXDC1, ZNF844, PLPP7, PODN, ZSCAN18, IGFBP3, DPEP3, TNFRSF4, OAS3, MXI1, TFDP1, RNF182, RGS10, AKAP6, ADORA1, TMEM50B, ANKRD35, SKA1, CNTNAP3, SFRP5, CD226, SHISA4, ADORA3, RPS24, CTNNAL1, LDLRAD2, NKD1, FAM20A, YBEY, DONSON, SAMD14, FCGR1A, ACKR1, POGLUT2, KLHL13, SLPI, ACSBG1, JAKMIP1, RUNDC3A, HS3ST1, SLC9A7, NPRL3, JSRP1, EFNA1, MROH6, PSMA6, MINAR1, TCTN1, HYAL3, GCAT, OLIG2, KLHL34, MADCAM1, UTF1, KEL

Column: 41467_2025_66109_MOESM3_ESM.xlsx-Supplementary_Data_12-Supplementary_Data_12_Neuron_migration_related_genes_used_in_this_study; 41467_2025_66109_MOESM6_ESM.xlsx-Figure_S4a-Figure_S4a_The_changing_trend_of_cell_migration-related_genes_in_ExN_with_gestational_age_from_PFC; 41467_2025_66109_MOESM6_ESM.xlsx-Figure_S4a-Unnamed_10; 41467_2025_66109_MOESM6_ESM.xlsx-Figure_S4b-Figure_S4b_The_changing_trend_of_cell_migration-related_genes_in_ExN_with_gestational_age_from_STP; 41467_2025_66109_MOESM6_ESM.xlsx-Figure_S4b-Unnamed_9
Genes (94): PPIA, FGF9, SPARC, TUBA8, APEX1, USP9X, OSBPL8, SPOCK1, PLK2, TCAF1, TUBA1A, SLC8A1, APP, SEMA3C, PFN2, CALR, EPHA4, FLRT3, CAMK2B, THY1, NR4A2, CAP1, HMGB1, MIA3, CDKL5, SCG2, MEGF8, ZMIZ1, DYNC1H1, DNM1L, KITLG, TUBB2B, PCM1, MEF2C, SHTN1, ATP5F1B, RAC1, NDEL1, TUBA1B, ROBO1, RHOA, CCBE1, SLIT2, EFNB2, POU3F2, TMEFF2, ADAM10, NEO1, FBXW7, RAP2A, TOP2B, MAP1B, ERBB4, TUBB2A, EMC10, SEMA7A, GPM6A, LIMCH1, CD200, CD81, PODXL2, CHL1, CDK5R1, DCX, FZD3, RELN, PTN, BSG, CD47, CDC42, RTN4, LGALS8, TUBA3C, SCAI, PTPRK, SOX9, CLASP2, ZFAND5, PPIB, ZEB2, FLRT2, AFDN, NDN, HIF1A, ATP1B2, POU3F3, THBS1, TUBA3D, FOXG1, TUBA4A, DPYSL3, YWHAE, PLXNA1, NTNG1

Column: 41467_2025_66109_MOESM3_ESM.xlsx-Supplementary_Data_13-Unnamed_7
Genes (36): TUBB3, MT-ND3, HSP90AB1, TIAM1, ARL6IP1, MT-CO2, SLC26A3, MT-ATP6, TUBB2A, LMO4, STMN1, CBLN2, FSCN1, MT-ND1, ADRA2A, MT-CO3, PLK2, HSPA8, RPRM, B4GALNT4, MT-CO1, NSG2, CDK5R1, MT-ND4, MT-ND2, HMGCR, UBC, B3GAT1, MARCKSL1, PPP1R14B, TUBB, GPR27, NNAT, MT-CYB, VSTM2L, PENK

Column: 41467_2025_66109_MOESM3_ESM.xlsx-Supplementary_Data_13-Unnamed_14
Genes (58): STMN1, PPP1R14B, CADM3, HSP90AB1, MT-ND1, HSPA8, CD24, NSG2, ARF1, MT-ND4, RTN4, RPRM, FSCN1, VSTM2L, MARCKS, KLF6, TEX11, TUBB2B, MT-CO1, ARL6IP1, RTN1, SYT4, SNN, MT-ATP6, HMGCR, TMEM200C, MT-CO3, TUBB, TUBB3, HSP90AA1, MARCKSL1, HES6, NOP53, FXYD6, MT-CO2, CBLN2, ARL8A, LMO4, NSG1, TUBB2A, STMN2, EIF4A2, PENK, CDK5R1, TUBA1A, SERINC1, TIA1, PLK2, SCG2, MT-ND2, PRNP, RPS20, L1CAM, MT-ND3, EEF1A1, PLPPR3, NNAT, B4GALNT4

Column: 41467_2025_66109_MOESM3_ESM.xlsx-Supplementary_Data_13-Unnamed_21
Genes (68): B4GALNT4, PLK2, PENK, NSG2, GPM6A, TUBA1B, MT-ND2, MT-ND1, TUBB, SCG2, EEF1A1, MT-CO1, HMGCR, RPS8, NNAT, APLP1, MT-CYB, TUBA1A, PRNP, TTYH3, VSTM2L, CDK5R1, TUBB2A, CADM3, DPYSL3, KIDINS220, LMO4, HSP90AA1, STMN1, PCDH10, HNRNPDL, TUBB2B, NEUROD2, RTN1, RPL41, TMSB4X, SYT4, ARGLU1, MT-ND3, MT-ATP6, EIF4A2, EEF1G, NSG1, STMN2, MARCKSL1, NCAM1, CBLN2, MT-ND4, HSPA8, RTN4, HMGCS1, SNN, SLA, UBC, TIA1, RPSA, CD24, SERINC1, RPRM, ARL6IP1, MT-CO3, MARCKS, MT-CO2, SQLE, HSP90AB1, L1CAM, TMEM200C, TUBB3

Column: 41467_2025_66109_MOESM3_ESM.xlsx-Supplementary_Data_13-Unnamed_28
Genes (62): MT-ND1, NSG2, LMO4, CDK5R1, ARL6IP1, TUBB2A, TUBB3, FASN, B3GAT1, RTN1, NSG1, PLPPR3, TUBB, MT-CO2, STMN1, RPL3, EIF4A2, MT-ATP6, HSP90AB1, NOP53, RTN4, TEX11, PRNP, STMN2, MT-CYB, FXYD6, THY1, ARL8A, MT-CO3, HSPA8, MEX3B, ADRA2A, HSP90AA1, RPRM, NNAT, MT-ND2, EEF1A1, HMGCR, SERINC1, MARCKSL1, SYT4, NEUROD2, PENK, MT-ND3, UBB, L1CAM, PGRMC1, ARF1, CBLN2, MT-ND4, MT-CO1, SLC26A3, PLK2, B4GALNT4, NDUFC2, PCDH10, TUBA1A, TIA1, CD24, TUBB2B, VSTM2L, MARCKS

Column: 41467_2025_66109_MOESM3_ESM.xlsx-Supplementary_Data_13-Unnamed_35
Genes (57): TUBB, L1CAM, TUBA1A, NEUROD2, RPRM, TMEM200C, PRNP, RTN4, B3GAT1, HES6, SNN, NNAT, PENK, TTYH3, SERINC1, B4GALNT4, MT-ND3, MT-CYB, MT-CO1, TUBB3, HMGCR, MT-CO3, HSPA8, ARL6IP1, MT-ND4, PLK2, CDK5R1, MT-ND1, NSG2, MARCKSL1, VSTM2L, TUBB2B, HSP90AB1, EIF4A2, STMN2, MT-ATP6, MARCKS, SLC26A3, SCG2, CD24, LMO4, ARL8A, HSP90AA1, PLPPR3, NSG1, ITM2C, STMN1, RTN1, MT-ND2, SYT4, MT-CO2, KIDINS220, RPL10, ARF1, TUBB2A, APLP1, SF3B1

Column: 41467_2025_66109_MOESM3_ESM.xlsx-Supplementary_Data_14-Unnamed_7
Genes (101): RPS18, RPS7, STMN2, RPS19, CCNI, EEF2, CAMK2N1, RPL30, RPL8, ACTG1, RPL18, RPLP0, RPS13, NSG2, GAPDH, RBFOX1, CCSER1, JPT1, IQCJ-SCHIP1, RACK1, TMSB4X, TUBB2A, RPL41, TUBB2B, RPS3, PTMA, VAMP2, UBB, PTPRD, EEF1G, TAFA1, RPLP1, TUBB, RPS10-NUDT3, RPS23, RPL27A, MLLT11, RPS14, TMSB10, NME1-NME2, RPL14, RPS2, RPL3, RPL18A, RPL21, KCNB2, BASP1, DYNLL1, TUBA1B, RPS12, CALM3, RPL13, PTMS, RPL13A, PPIA, RPL29, EEF1A1, STMN1, GPX1, RPL15, HINT1, RPL9, RPS15A, FABP7, ATP5PO, EIF4A2, FAU, MARCKSL1, RPL7A, ROBO1, TUBA1A, CFL1, YWHAQ, RPSA, CRIP2, ZNF90, ACTB, RPL35A, RPL36, KCNIP4, RTN1, CALM1, RPS3A, RPL10, PEBP1, RPL5, AUTS2, RPL34, RPS5, CALM2, ATP5MC2, NLRP1, RPL27, CRMP1, YWHAE, RPS16, RPS8, RPS10, SOD1, RPS9, CSMD1

Column: 41467_2025_66109_MOESM3_ESM.xlsx-Supplementary_Data_14-Unnamed_14
Genes (113): FXYD6, VAMP2, RPL21, YWHAB, CHCHD2, RPS5, RPS3, RPL10, NLRP1, RPL15, HSP90AA1, GAPDH, CSMD1, RPL8, RPLP1, RPS12, YWHAZ, RPL9, RPL29, RPL18A, RPL35A, ACTB, CALM2, SERINC1, CALM1, TPT1, DLGAP1, TUBB, RPS19, RACK1, RPL14, RTN1, RPS28, RPL10A, RPS23, UBB, KCNB2, CALM3, NME1-NME2, RPS14, RPL5, RPS2, NEUROD6, PPIA, RPL3, RPLP0, RBFOX1, HSPA8, RPL34, RPL36, PTMA, STMN4, CRMP1, FAU, STMN1, JPT1, CCNI, CAMK2N1, RPS13, RPL13A, RPSA, TMSB4X, RPL7A, TUBA1A, RPL18, UBC, RPS8, YWHAE, CFL1, ARL6IP1, RPL41, EEF1G, NSG1, RPL30, RPS16, TMSB10, TUBB2B, EID1, PEBP1, TUBB2A, RPL27, HSP90AB1, TUBA1B, RPS15A, EEF1A1, MLLT11, RPS4X, EEF2, RPL13, INA, RPS10-NUDT3, GNAS, EIF4A2, YWHAQ, CD24, STMN2, BASP1, RPS7, DYNLL1, RPS10, PTMS, HINT1, BBLN, LMO4, MARCKSL1, ACTG1, NSG2, ITM2A, RPS3A, H3-3A, RPS18, FABP7, RPS9
